Paper: PMC12144095
Gene lists read by software from the paper's tables and supplementary files (Rummagene). Names were converted to human gene symbols, whatever the organism studied; row order is not kept.

Column: 41523_2025_769_MOESM2_ESM.xlsx-Data_S1A-Unnamed_5
Genes (503): SORD TNN ABHD11 IFIT1 LGALS9 NOP9 PSMC5 CASP1 CSNK1A1 SLC25A4 DPCD DARS2 PANK4 CCT6B PDLIM3 NDUFS7 MLEC PDIA3 TGM2 USP5 FMNL1 C1S COPS4 LAMA3 SFRP2 AARS2 UBXN6 PSMD8 PGLYRP2 TM9SF2 KRT6C CPT1A NUP188 AKAP12 VPS4B FOXK1 PRKRA H1-10 EIF3K RAB1A KPNA2 VPS13D CAVIN2 NUP85 VPS53 EIF3B SLC25A24 MCM7 MX2 FAT3 HBB CRYL1 MAVS TRIM47 DNM1L MYADM DIP2B NPM3 FERMT2 RHOA NTPCR IFIT5 HADHA FLAD1 HMGB1 TFG F13A1 PHB2 NIPSNAP2 AP1B1 NUP107 PZP BROX LMF2 SARM1 TUBB6 UBA6 PSMB3 LAS1L TBCD MCM6 ESD ECH1 RPL32 BPHL PSMD6 SEC14L4 ARHGAP31 PGLS EEF1B2 RTCB PPP1R3A NCKAP1L UBA2 PARP9 ATP1B3 ALOX5AP DDX50 B2M RTN4 GIT2 AGR2 GORASP2 API5 GNAQ LPGAT1 RNPEP ACAT1 PPME1 H1-4 RAVER1 ABHD14B ITIH4 PDHB RPL13 RETSAT SERPINA1 DISC1 XPO5 ERAP1 CHD4 CNN2 SDHB RPL10A UFM1 CKAP5 PACS1 TES PSMF1 AHCY CD81 STRAP ARHGAP35 RAB3D HLA-C KRT18 S100A8 RSRC2 XPO7 C5orf52 RARS1 CAPZA2 LPCAT1 SERPINC1 ECHDC1 FBLIM1 AP2A1 DOCK1 ETFDH RETREG3 ATP6V1H OSBPL8 AEBP1 LMNB2 PGM2 SFRP4 VASP HCK RAB8B TEP1 IFIT3 MSH2 RPS13 HACL2 SUN2 TPP2 MAP1B IDH3G FGB GFM1 FCGR3A MOB3A MAP1S ARL1 STK39 GOLPH3 GAK TIMM50 SYNM COMP CEP290 MMP2 RFTN1 G3BP1 PLEKHO2 ALDH1A1 ALOX5 GPD1L TM9SF3 LYZ CPSF7 GDI1 SUB1 PRKAR1A OXCT1 TRADD CPLANE1 GUK1 ATP2A3 KPNA4 AP2A2 APOH NFKB2 RPL5 S100A9 MCCC2 SLC25A3 UBE2L3 LAP3 GNAS PLS3 SUCLA2 SF3B1 TMEM43 TSN EXOC1 WDFY1 CD9 S100A10 PRPSAP1 DHRS7 SNRPD3 MUC5B TRIM23 NNT LDHB GNB1 TNPO3 TRNT1 MCAT ATP5PO PTDSS1 BTK PBXIP1 TAGLN2 SURF4 TNC STAB1 PRMT1 FTL SERPINF1 NPEPPS CASP8 GNB4 SPATA20 SKIL GFUS SLC5A12 PRKACB ALPK3 PSMC4 PHB1 THBS4 THEMIS2 RPL35A ARHGEF7 MEST THEM6 FGA ANP32A AGK CLTC PIK3R4 ANO6 NCEH1 TNFAIP2 PPID ALG2 ARFGEF1 OMD BAG5 KRT16 TAPBP ANKFY1 PARP12 LRP1 MYO5C UBA7 ADRM1 COL8A1 COL15A1 WFS1 UBE2M CPNE3 ZYX ALDH16A1 CYP27A1 CAP1 AP2B1 EIF5B IQGAP1 CRYZ GRSF1 TAP1 RPA1 CNTRL DLD ANPEP STARD10 TUBB8 DOCK11 PLOD1 APBB1IP NUP98 H1-3 KRT8 MAP4 ALS2CL ILF2 ARMCX3 SLC25A6 ANXA11 EPB41L3 HACD3 XPO1 GNL1 MND1 SCAMP3 EIF2S2 P4HA1 CNDP2 ACSF2 LBP RAB3GAP1 ALYREF PSME2 CASK ELMO1 PTGR1 VAT1 PSMD4 ARL8A KPNB1 ACOT7 SEC24A MYO1E SCRIB ITGB6 HNRNPH3 PPP4R3A MCM3 AFG3L2 DOCK7 GET3 MBOAT7 COL11A1 TMEM63A MRE11 WASHC4 LPXN PDE12 MAOB TRIM21 CEP164 TMCO1 DNAJC13 FBLL1 KIFC1 CUL5 RPL31 GMFB DNAJB1 ITPR1 CFL1 PLIN4 LAMP1 LTBP2 STK4 AP1M2 SPATA31H1 PDS5A SH3BP1 ASMTL FXR1 NFKB1 DDX51 DYNC1I2 CSDE1 HSDL1 EWSR1 PLEKHS1 TPT1 ATL3 GPX1 RNF31 SUCLG1 ATP1A1 SRRT ADH1C SGPL1 BDH1 EEF1D ADSS2 RIPK1 EFHD2 NELFB FN1 HLA-B GDI2 LENG8 DNAJC11 COL7A1 EIF3G AP1M1 ANP32E EZR SDSL SNX18 TECR SLC4A1 TNXB PDCD6IP LIG3 STK26 NAE1 PLA2G2A NUDT19 C4BPA RPL23A ERBIN LGALS3 INTS2 PPL RAB8A LPCAT2 CUL2 FDPS PLEKHF1 UBR4 PLAA DPM1 PRKACG HNRNPC DOCK2 TOP1 USP10 OLFML3 HNRNPAB ELN CACYBP TFRC PSMB2 MIPEP SLC27A3 KANK2 AP1G1 SRPRB TTN KIAA1217 CAPRIN1 AK1 MYO1C NUP93 CHDH ITPR3 DUSP3 COTL1 ROCK1 NAPA APOA4 COPE ETFB PAFAH1B2 MAOA CNN3 DAD1 RPS24 LTA4H RECQL PRPF31 CTSB SMARCA5 NDUFA10 PPOX PSMD12 ACADSB VPS39 PRKAA1 CCDC80 PTRHD1 IPO7 TUBB2A FLNA APOL2 SNRPD1 VAC14 MYOF ARHGEF6 RASAL3 PIGK TUBB3 AAK1 PAPSS1 MCM2 NUP205 AP2S1 OLFML1 VWA1 ACSS2 AP2M1 ACAD9 ARFGAP3 MFAP5

Column: 41523_2025_769_MOESM2_ESM.xlsx-Data_S1B-Unnamed_5
Genes (595): CSTF3 USP7 SDR39U1 RMDN3 PSMB10 BTK CCT5 COG2 FBN2 TRAP1 ARL1 RAB5C STXBP3 PGD EFTUD2 PDS5A KHDRBS1 FBLIM1 PELP1 PHB1 TRIM23 COPS4 BROX NXN GOLPH3 TMPO KDSR THOC2 PDLIM2 HNRNPDL TECR C5 PDCD6 PARP12 UBA3 CTPS1 TRMT112 RUVBL2 MGST1 COL6A1 ATP5PD PSME2 TRIM56 DHX30 RBM14 EIF2S2 GMDS PREB LTF USP10 TBC1D9B SEC14L4 CYP27A1 F8A1 SEC23IP SORD TFRC RELCH SDHB PSMC4 EEF1B2 CYB5R1 DYNC1I2 FDPS CPSF7 NSDHL CUL5 EXOC1 SERPINB7 NUP214 EPRS1 AP1G1 TBK1 ADD1 PRPF6 SPTLC1 MCM4 NNT GLRX3 TEX10 LPGAT1 UFM1 SLC5A12 ZMPSTE24 GTPBP4 EIF3G VAT1 NUDT19 LRRC40 CTBP1 ADRM1 ACSF2 CNN1 RAP2B ITGB2 RPS28 ZYX LARS2 DPM1 ECHS1 CSDE1 SRPRB ACO2 API5 MCM2 VPS13D GMFG ARHGEF7 PRKRA HLA-B FAT3 SERPINB6 UNC119 TAGLN2 PTDSS1 MLPH IDH3B UBE2M CIAO1 AP2B1 COX7A2 AK1 GGA2 PLAA NUP205 RABGGTA THEMIS2 CTSB STIM1 ATP6V1H AMER3 MSH6 TPT1 EPM2AIP1 CAPG SFRP4 BZW2 RPS25 PPP1R7 SLC25A3 DDX20 CPB2 OLFML3 AHSG COPS2 OCIAD2 TSN RAB3D LARP4 PSMC3 ACO1 PXN TOM1 EIF3K ELN APOA2 UBA2 CAP1 TBCEL PDLIM3 NF1 S100A11 GTF3C3 EPB41L3 PNKP CASK THBS4 SLC27A3 MBOAT7 GRIPAP1 DDX51 LTBP1 CD74 RANGAP1 EIF3F KCTD12 SUCLG1 MICAL1 PSMD12 EIF4H EZR PHB2 PSMD13 GLG1 WDR37 STK26 RPS14 ACADSB BAG5 HSD17B12 ARHGDIA CFL1 ALG2 MCCC2 PTGR1 OLFML1 KIF2A TUBB8 GSPT1 RPLP1 MX2 MROH1 PRKAA1 GMPS GSTM3 FEN1 NUP88 ERBIN RDH11 RARS1 SAFB NUP133 SURF4 MCM6 GMPPA ATP1B1 ARHGEF6 UQCRC1 EIF3L VKORC1L1 ITGB6 CAPNS1 USP5 ADGRF5 NTPCR PADI2 TOLLIP CKAP5 HACD3 TBC1D2B NME3 TP53BP1 CTBP2 ATL3 ZW10 HSDL2 GPD1L SMU1 PDE12 CEP164 RAP1GDS1 GMIP PPL ASCC3 ACAT1 DHCR7 ITGAV FH PSMD6 UBA7 PLA2G2A DLAT GTF2I ATP5PB AARS2 SNTB2 ITPR3 APRT HLA-C SFN PSMD4 MPDU1 HACL2 FTSJ3 OXCT1 TGFB1I1 POLR2H EIF5B ABHD14B ATP6V1B2 FLAD1 EDC4 RAB8B USP14 TAPBP MCAT PPP1R3A PIGK PRDX6 GYS1 RPN2 XPO7 MAL2 YWHAQ MLEC ARF6 SPATA31H1 CCDC22 RNH1 VAV2 KIAA1217 RSU1 ILK ACOX1 PRKACG NUP188 PGLS EXOC2 KRT16 VASP AP1M1 PHF2 ACAD9 PTPN12 PRKAG1 PSMB2 NDUFS7 GALE HNRNPL TARS2 SPATA20 NDUFS2 IPO4 FKBP5 RAB1A TNC AP3D1 MGST3 TM9SF3 MYO1G ILF3 PICALM HOOK3 DCLK1 TMEM109 NPEPPS TRIM21 TXNDC17 HSDL1 BCS1L TNXB KREMEN2 TGFBRAP1 PRPSAP1 EIF4G1 STAT6 SRSF7 ASPH GBP4 TBC1D15 LTA4H GRSF1 TFG LIG3 APOL2 RPL31 STAB1 NCKAP1 ARHGAP35 ALPK3 INF2 DAD1 ASAP2 SRRT TRIM47 GMFB HADHA DOCK1 ABCF3 LPCAT1 UBR4 PARP9 VPS53 AGT EEA1 STT3B HUWE1 TNPO3 ETFB MTX2 BABAM2 DERA COMTD1 DIAPH1 SAE1 NUP85 RPL23A STRAP UNC45A LSG1 IPO7 MAP1S BCAP31 ATP1B3 ABCB7 CD9 NUP93 MIPEP MAP2K4 PRAF2 FKBP8 CPLANE1 GFM1 PON2 ANP32B AARS1 DES EPS8L2 AFG3L2 SNX3 PPFIBP1 SERPING1 GIGYF2 CEP170 PIGU ALG12 ACACA C5orf52 VPS52 WASHC4 GFUS RPL35A CTTN EIF5A DEK SUGT1 MAPK14 BDH1 APOH ATP2A3 AKAP1 NAE1 SCRIB HDAC1 CPSF6 HEATR1 TPP2 PSMF1 GNAQ DARS2 GNL1 RALY MSH2 ANP32E LMF2 RCC1 TNFAIP2 EXOC5 COASY TBCD ACADVL AP1B1 EIF2B3 PXDN SNRPD1 XPO1 HMGB1 CLIC1 MFN1 LDHB IGFALS ADSS2 PLEKHS1 DNM1L PRPF31 S100A3 KPNA3 YARS2 WASF2 PAFAH1B2 ASCC2 ETFDH MND1 SBDS IQGAP1 EBP ALOX5 GDI2 CMPK2 PCID2 PON1 DNAJC13 CSNK1A1 DDX1 LRRC15 SHMT2 GGT5 POLR2I PKP3 POTEJ ALG1 ACSS2 LAMB3 AGK SLC25A24 AAK1 TEP1 PLPBP LCP1 RPS24 ALDH16A1 U2AF2 UBA6 SLC25A6 ARMCX3 PIP FAM3C FLNA OPTN SMPD4 ARHGAP31 PPP6C ITPA GNB1 RAB8A PSMA4 RPRD1B UBE2L3 ASXL2 SELENBP1 GDI1 LANCL1 DIP2B DISC1 KRT15 GTPBP1 SEC24B ATP5F1C GSDMD NCF2 HK1 NAPRT GNB4 RHOA SUN2 FOXK1 PSMA5 DDB1 RETREG3 VPS11 HNMT TUBB2A TOR1AIP1 SEC61A1 INTS2 L2HGDH GPX1 MAVS SLC2A1 THRAP3 PLIN2 CUL2 ATP5PO STK39 PYGB MRI1 COMP RECQL ERMP1 TM9SF2 GPI UBA5 AP1M2 DDX39B AP2A1 PPP4R3A SEC63 CD81 PLEKHO2 ATP5MG AKR1C3 FBLN2 GRHPR LPCAT2 TUBGCP2 GLS PHPT1 MFAP5 ITIH4 GIT2 PRKAR2B NUP107 LSP1 DNAJC11 PGM2 MOGS ME2 PGLYRP2 STK10 CLIC4 PSMD11 PSAT1 WFS1 ABHD11 SARM1 RRP12 SYK TMEM63A PRKACB TMEM14C ALOX5AP DNAJB1 NAPEPLD EMILIN1 ADD3

Column: 41523_2025_769_MOESM2_ESM.xlsx-Data_S1C-Unnamed_5
Genes (401): SUGT1 ACSF3 VTA1 COPS4 ECH1 TMED10 MYO18A ALDH9A1 RPRD1B CNN3 AK1 SLC2A1 DDX20 VPS18 KRT6A TAP2 ARFGAP3 GATD3 ZC3HAV1 API5 SEC23IP ASCC3 PPFIBP1 COMP ASS1 POTEJ PTPA TBC1D9B SUCLG1 CCN5 RETSAT AEBP1 TBCEL KIF2A KHDRBS1 ARHGAP17 MEST MAP1S TFRC SPTBN1 ABHD11 EDC4 NAPA MCM3 AKR1C3 HNRNPH3 FAF2 TAP1 SRPRA IDH3B NAE1 SEC61A1 AGK SLC3A2 OCIAD2 ATP6V1C1 ITGAV GMIP SSR3 PTPN1 NUP133 APOL2 EIF2B3 NAPEPLD U2AF2 VPS4B GLS SEC24C PTK7 FUS MFGE8 ISG15 NAT10 TOR1AIP1 SF3B1 IPO4 CNOT12 COPE ETFDH MYO5C HACL2 STRAP RAP2B TWF2 PKP3 SRSF7 COPS2 PSMD13 HLA-C MOB3A PNKP C5orf52 SEC24D SLC1A4 ANXA5 APMAP KIF13B FAT3 FTSJ3 GSTM3 CPT1A CAMK2D DNAJB1 C4BPA ATP6V1B2 HM13 S100A14 POLR2H EIF4H DDX51 NEK9 RTCB DTX3L NANS PRPSAP1 GALE RNF20 GSPT1 A1BG TMEM109 THEMIS2 VPS16 TM9SF2 PIP PRDX2 NCKAP1 MAGED2 PSMB3 ITGB6 PARP14 GTF2I S100A9 TNFAIP2 C1R LAMB1 UNC119 DUSP3 RAB18 NOP9 PLA2G2A MICAL1 DOCK1 LPCAT1 SNX18 ITPR1 SLK MMS19 AAK1 SEPTIN11 DYNC1LI2 NDUFS1 DPM1 ALOX5AP UNC45A PRDX3 MGLL NID1 RECQL ALG12 SAMHD1 SEC24B GMPS DDX50 GRSF1 PTGR1 ITPA EEF2 CSK CPB2 TARS1 VAV2 ABHD12 CYB5R1 PPID SH3GLB1 STK26 RUVBL2 CILP NAPRT WDR37 H3C1 RCC2 ATP2A3 VPS13D TBC1D15 AOC3 TUBB2A TTR MLEC CAPNS1 PFKP CASP1 ADD3 PGRMC1 FXR1 SLC25A24 AARS2 HMGCS2 ATP1B3 VPS39 ANO6 GRHPR PGLYRP2 ALG1 EIF3G SEC14L4 HDAC1 DOCK11 SELENBP1 ILF3 TRMT112 NPNT MLPH TBCD ABCF3 ACAD9 PTPN12 PLPBP STAT6 CMBL DERA PXN PPME1 ARHGDIA DHRS2 H1-3 H1-10 RALY MAP1B PXDN DYNC1LI1 OSTC NCF2 LBP BLVRB AGT CAPZA2 PTPN6 CBR1 ANXA11 TBK1 CYRIB SERPIND1 CCDC80 ITPR2 PRKAG1 MMP19 CYBB OAS3 ARAP1 TRIM23 SLFN5 RAB3D DDAH2 NDUFS7 THBS4 PRG2 TSN GMFB ATP5PB TRNT1 PRDX6 UBE2M GLRX3 LGALS9 SAFB VPS52 DLD MCM7 GTF3C3 PHPT1 TOM1 ALDH1L2 LMAN2 TEP1 PSMA4 PARP4 SCYL1 DISC1 STOM TRAP1 STK39 MAVS AHSG LBR CPSF6 SCRIB CLIC4 OAS2 ESYT2 CA2 TP53BP1 STAT1 MYO1E KPNA4 SFRP2 SHMT2 OXCT1 NDUFS2 RABGGTA PSPC1 KPNA3 TJP1 ME2 PRPF31 CNOT1 CSTF3 ABCF1 HSD17B11 SQSTM1 AP1M1 MNDA ASAP2 PSMD6 FAP HBA2 TOLLIP RETREG3 NUP107 PBXIP1 THSD4 GYS1 CRABP2 ALDH1B1 IFIT1 DOCK2 LSP1 PRKACB MYO1G TNS3 RTN4 SUCLG2 ACO1 LTBP2 XPO5 DCLK1 PTDSS1 PAFAH1B2 NAMPT AMER3 BDH1 PIGK PADI2 ASMTL SNRPD1 UBA2 AP3M1 NELFB NTPCR DNAJC11 LRRC15 CARM1 CNBP EFHD2 GFM1 GNB4 S100A11 ACOT7 GIGYF2 ROCK1 HLA-A GGT5 TMX4 NDUFA9 SMCHD1 SFXN3 DERL1 FKBP8 PRKRA TSLIG3A FTL LGALS3 GNAS KARS1 THRAP3 CNN1 EIF2S2 ALG2 ADH1C SON SMPD4 EWSR1 SPTAN1 HNRNPDL DHRS1 BPHL RDH11 HMGB1 SNX3 VCAN GPX1 SEPTIN8 MYO1F DDB1 ELN SART3 ACSF2 DDOST NUP214 RMDN3 SUN1

Column: 41523_2025_769_MOESM2_ESM.xlsx-Data_S3-Unnamed_1
Genes (50): GBP5 PREX1 TRIM14 SORBS1 GLS ESR1 CLEC3A TFAP2D FKBP9 GOLGA4 RASGRP2 VKORC1 LONP2 KIFBP KRT31 EFHD1 BRIX1 TCERG1 NFKB2 ESD ALDH1A1 FCGR3A ANPEP PPP1R3A ALS2CL TUBB8 DKC1 SYNM ITIH3 MRE11 KIFC1 DIP2B SPATA20 MECP2 PEG3 PDLIM3 TMEM63A ALYREF ABCD1 CNTRL LAMA3 UACA SAG CASP8 MAPRE1 FYCO1 CXCL13 MND1 NCKAP1L SPECC1
